Paper: PMC13336457
Gene lists read by software from the paper's tables and supplementary files (Rummagene). Names were converted to human gene symbols, whatever the organism studied; row order is not kept.

Column: ADVS-9999-e76131-s002.xlsx-TableS1-Supplementary_Table1_Signatures_for_survival_analysis_and_correlation_analysis; ADVS-13-e76131-s001.xlsx-TableS1-Supplementary_Table1_Signatures_for_survival_analysis_and_correlation_analysis
Genes (11): GAP43, HLA-DRA, FABP7, MPZ, S100B, SOX10, EGR2, DHH, NGFR, MBP, NCAM1

Column: ADVS-9999-e76131-s002.xlsx-TableS1-Unnamed_1; ADVS-13-e76131-s001.xlsx-TableS1-Unnamed_1
Genes (18): CD86, CD40, REL, PLAC8, F10, IL1B, JAK2, EPB41L2, MALT1, ABR, RAPGEF2, RAB11FIP1, FCGR2B, MET, PTGS2, SMOX, CLEC4E, TRAF1

Column: ADVS-9999-e76131-s002.xlsx-TableS1-Unnamed_2; ADVS-13-e76131-s001.xlsx-TableS1-Unnamed_2
Genes (25): CCR7, BRIP1, EXO1, SAMSN1, CCL20, BIRC3, PSAT1, CCL5, EXOC6, ETS1, CCL4, NUF2, RTKN2, PRC1, SELL, ESCO2, RGS1, TRAT1, CCNB1, KIF11, ITK, IARS1, DUSP2, KNTC1, AIM2

Column: ADVS-9999-e76131-s002.xlsx-TableS1-Unnamed_3; ADVS-13-e76131-s001.xlsx-TableS1-Unnamed_3
Genes (20): CD72, PELO, ITGA4, MARCO, CCL3L1, PLEK, STAB1, MS4A6A, CLEC5A, L1CAM, MMP12, LRRC42, MNDA, ST8SIA4, FOXP3, PTGIR, MRC1, LIPA, LRP1, PRSS23

Column: ADVS-9999-e76131-s002.xlsx-TableS1-Unnamed_4; ADVS-13-e76131-s001.xlsx-TableS1-Unnamed_4
Genes (511): WNT7A, ITGB1, ADGRB1, CCL2, COL4A1, IL12B, THBS1, TGFB2, VASH2, GAB1, GRN, TJP1, EPHA2, PTPRB, POFUT1, TSPAN12, WNT5A, PRKCA, VEGFD, TGFBR1, ABCC8, KDR, ADGRB3, EPAS1, FOXJ2, BRCA1, NOX5, HS6ST1, S1PR1, FN1, CCDC134, ANXA1, STK4, THBS4, RNF213, MAPK7, ITGB1BP1, TNMD, MMP2, NFE2L2, APOH, PROK1, JAM3, GTF2I, ITGAV, CREB3L1, KLK3, TGFBI, KLF4, TIE1, ROCK2, HIF1A, CCR2, FAP, HGS, SRPK2, TNF, SRF, STAB2, RASIP1, ADAMTS9, ROBO4, JCAD, PIK3R3, EMILIN1, CALCRL, ABL1, GLUL, B4GALT1, E2F2, MMP14, ARHGAP22, VEGFB, TLR3, THSD7A, JMJD8, MIA3, TNFSF12, ISL1, CCN3, PTK2, PTPRM, BTG1, MINAR1, OVOL2, SLC39A12, SOX18, COL8A1, ENG, UNC5B, DAG1, EPHB3, KRT1, THBS2, PIK3CD, HOXB3, FOXO4, PTK2B, PDCD6, PRKD1, SMOC2, GJA5, APOLD1, F3, TGFBR2, ANXA3, AKT3, OTULIN, MAP3K3, KRIT1, PPP1R16B, EDN1, GDF2, GREM1, ARHGAP24, ADAMTS1, EGFL7, SLC12A6, RSPO3, WARS1, ITGB3, C1GALT1, CIB1, VAV3, ISM1, PTN, E2F8, EMP2, C5AR1, YJEFN3, PAK4, WASF2, CLEC14A, STARD13, HAND1, BSG, SAT1, SHB, APLNR, SYNJ2BP, NGFR, PTGIS, TBXA2R, PGF, VEGFC, HOXA3, TBX4, PDPK1, THY1, MECP2, TBX1, YWHAZ, AGO2, FASLG, FGF8, DAB2IP, MFGE8, CARD10, COL8A2, CHI3L1, CCBE1, AIMP1, NAXE, GPR4, CASP8, HAND2, SULF1, FGF2, PLK2, TCF21, CALD1, ANXA2, SARS1, SEMA5A, BMP4, COL4A2, CAV1, HEY1, ALOX5, KLF5, TEK, CX3CL1, SPRY2, VEZF1, JUN, FLT4, ZNF304, PIK3CA, SMAD1, CDC42, CTSH, CCN6, HHEX, PECAM1, FGF10, PLCG1, IL1B, AMOTL2, CSPG4, RBM15, SFRP2, APLN, SP100, COL18A1, TNFAIP2, EFNA1, SPINK5, SEMA6A, STAT1, MEIS1, RAMP1, HOXB13, SH2D2A, SP1, SHC1, ADGRB2, TERT, E2F7, LRG1, CCL24, RLN2, IL1A, JUP, NRARP, SPHK1, CXCR4, EPN1, PANK2, DDAH1, TYMP, TNFAIP3, AGTR1, AAMP, NINJ1, ANGPT2, LEPR, PDGFRB, EREG, CX3CR1, COL4A3, CYBB, JMJD6, HK2, NOX1, RRAS, GBX2, CD160, PF4, GPX1, PARVA, HRG, ESM1, C5, EPHB4, HDAC5, MAPK14, ENPP2, SPRED1, CXCL17, MTDH, PGK1, IL18, NRCAM, ZC3H12A, APELA, HIPK2, PRL, FGFBP1, ANGPTL6, CHRNA7, CLDN5, ADM2, TBX20, NF1, ROCK1, COL15A1, LOXL2, SERPINE1, AGT, HMGB1, HSPB6, FGFR2, S100A1, CEACAM1, IHH, CXCR3, MYH9, CCN1, PLCD3, SFRP1, APOD, ITGA5, PTEN, ERBB2, FGF9, ANGPTL4, NFATC4, JAG1, HTATIP2, STIM1, MEOX2, PIK3R6, HDAC7, CXCR2, SASH1, PML, HPSE, TAFA5, MMP19, DLL4, TGFA, GATA2, ANG, GPLD1, MED1, ACVRL1, ATF2, HSPB1, FOXC2, DCN, AGGF1, PPARG, FOXC1, ANGPT1, C3AR1, NPR1, CXCL13, TMIGD2, TMEM100, ADAM8, ACVR1, CDH13, C3, CTNNB1, CCN2, IL6, CDH5, RHOJ, PIK3CG, SLC12A2, CCL11, BMPER, ACKR3, PPP3R1, HOXA7, CYP1B1, SPARC, FBXW7, PLCD1, LEF1, SIRT6, FLT1, TNFRSF12A, MDK, EPHB2, EGR3, PROK2, SYK, SEMA3E, SLIT2, CD40, SOX17, IL10, HYAL1, VASH1, RORA, SIRT1, FLNA, PTGS2, MAP2K5, HMOX1, RGCC, JAK1, FKBPL, SEMA4A, GADD45A, GPNMB, FZD8, ATP5IF1, ACTG1, PKM, ITGB8, PDCL3, PRKX, UBP1, EFNB2, EPN2, SERPINF1, ATP5F1B, FMNL3, HDAC9, RECK, COL22A1, HLA-G, ADAM15, NUCLEOLIN, PDGFRA, LEMD3, SCG2, RNH1, ROBO1, PKNOX1, ANGPTL3, NOTCH1, ADGRA2, FUT1, PIK3C2A, ERAP1, CNMD, VEGFA, ECSCR, CCR3, EPHA1, PDE3B, ADAM12, EGLN1, RAPGEF3, EDNRA, ETS1, RAMP2, ADTRP, NRP2, CXCL8, IL17F, ELK3, EGF, HOXA5, RUNX1, RHOA, NIBAN2, FGF6, CAMP, ADM, PDCD10, EIF2AK3, PLXDC1, HMGA2, ID1, AQP1, EMC10, EPGN, DLL1, HIF3A, HGF, AMOTL1, BCAS3, TAL1, GHSR, SHH, RHOB, KLF2, CD34, PRKD2, EPHB1, HIPK1, TWIST1, AGO1, NOTCH2, STAT3, SETD2, NR4A1, ADGRG1, PRKCB, CMA1, NRP1, NDNF, SRPX2, FZD5, PLXND1, NOTCH4, PDGFA, STAB1, NUS1, AMOT, NPPB, ATP2B4, MMRN2, EFNA3, CELA1, FGFR1, ITGAX, CXCL10, GATA6, NOS3, PRCP, NR2E1, ENPEP, ANPEP, IL12A, FGF18, S100A7, DYSF, MYDGF, XBP1, FGF1, ECM1, AKT1, NAA15, LEP, ANGPT4, PIK3CB, CEMIP2, ADIPOR2, GHRL, RBPJ, NODAL, HSPG2, LAMA5, MCAM, VAV2, GATA4

Column: ADVS-9999-e76131-s002.xlsx-TableS1-Unnamed_5; ADVS-13-e76131-s001.xlsx-TableS1-Unnamed_5
Genes (121): MMP23B, MMP3, MGP, PI3, IMPG2, HSD17B12, ECM1, ANOS1, ACTR8, GPC1, COL14A1, WNT6, FGF1, TNXB, TNFRSF11B, TNN, ADAMTS13, LTBP1, MMP25, ADAMTS3, OLFML2A, WNT11, ADAMTSL2, THBS1, MATN2, TECTB, ADAMTSL5, IMPG1, GLG1, UCHL5, ADAMTS9, LAMC3, SPOCK2, INO80E, INO80C, VEGFA, INO80B, MMP10, MMP17, MMP21, PTX3, FLRT2, INO80, LAMA1, CRISP3, UCMA, LUM, CHI3L1, GPLD1, NFRKB, FLRT3, COL8A2, MMP19, LOX, YY1, MMP1, TFPI2, OPTC, RELN, MMP16, TFIP11, COL5A2, HPSE2, RUVBL1, ACTR5, AMTN, MMP15, PRELP, APOE, COL6A3, CD248, MMP13, MCRS1, POSTN, MMP26, FLRT1, MMP24, COL6A6, TGFBR3, DSPP, PRSS2, BGN, DGCR6, FMOD, WNT7A, MMP28, WNT4, MMP20, MMP11, ACTL6A, NDNF, FBLN2, PHOSPHO1, WNT3, MMP12, KERA, CCBE1, DMP1, FBN1, IHH, TGFB1, FBLN5, MUC4, MMP14, EFEMP1, LTBP2, FN1, TFPT, ADAMTS5, MMP27, RUVBL2, COL19A1, ALPL, COMP, ELN, LTBP4, SERAC1, FBLN1, ASPN, CRISPLD2, MMP7

Column: ADVS-9999-e76131-s002.xlsx-TableS1-Unnamed_6; ADVS-13-e76131-s001.xlsx-TableS1-Unnamed_6
Genes (200): MFAP5, DKK1, TAGLN, COL4A1, GREM1, THY1, LAMC2, ITGB3, MATN2, OXTR, INHBA, CRLF1, TGM2, PMEPA1, CCN2, COMP, SERPINH1, TGFB1, SPARC, COL7A1, CXCL6, CTHRC1, CD44, LGALS1, ADAM12, COL12A1, ENO2, SLIT2, RGS4, GEM, JUN, ANPEP, COL1A1, COL1A2, WNT5A, WIPF1, COL5A1, PCOLCE2, FN1, ITGB1, CXCL8, PDLIM4, COL8A2, CDH2, LAMA1, LAMC1, TPM4, CAP2, MEST, LAMA2, CALD1, PTX3, COL5A3, MMP1, AREG, SNAI2, PFN2, DCN, SFRP4, GLIPR1, FOXC2, GADD45B, TGFBR3, TNC, SERPINE2, THBS2, SAT1, LOXL1, COL5A2, NT5E, BDNF, SPP1, COL6A2, THBS1, IGFBP3, SGCB, IL32, FSTL1, ECM2, GADD45A, ITGB5, COPA, VCAM1, PLOD2, PLOD3, LRP1, SLC6A8, MXRA5, DST, EFEMP2, SDC1, NTM, EDIL3, BASP1, PLAUR, COL11A1, FAS, SGCG, ABI3BP, MCM7, MGP, ID2, PLOD1, ITGAV, GPC1, COL6A3, MAGEE1, CALU, VIM, TNFAIP3, NNMT, SGCD, FLNA, FBLN5, ITGA2, DAB2, CADM1, FBN2, FZD8, SERPINE1, SCG2, GJA1, MYLK, FBLN2, LOXL2, MMP3, IGFBP2, PTHLH, P3H1, ELN, MMP2, NOTCH2, FMOD, LUM, PMP22, QSOX1, SPOCK1, SDC4, IGFBP4, CXCL1, BMP1, CD59, TFPI2, MSX1, LAMA3, TNFRSF12A, APLP1, FUCA1, ITGA5, LOX, NID2, TIMP1, FBLN1, BGN, DPYSL3, TPM2, COL16A1, PCOLCE, FAP, IL6, COL4A2, PPIB, POSTN, IL15, CAPG, PDGFRB, RHOB, ECM1, SFRP1, PRRX1, COLGALT1, FERMT2, MMP14, VCAN, TPM1, COL3A1, CXCL12, MYL9, TGFBI, GAS1, TNFRSF11B, FBN1, PVR, VEGFA, HTRA1, SLIT3, PRSS2, EMP3, CDH6, VEGFC, CDH11, GPX7, MATN3, ACTA2, TIMP3, FGF2, SNTB1, FSTL3, LRRC15, CCN1

Column: ADVS-9999-e76131-s002.xlsx-TableS1-Unnamed_7; ADVS-13-e76131-s001.xlsx-TableS1-Unnamed_7
Genes (7): IL10, TGFB1, IL6, TGFB2, MIF, IL22, TGFB3

Column: ADVS-9999-e76131-s002.xlsx-TableS1-Unnamed_8; ADVS-13-e76131-s001.xlsx-TableS1-Unnamed_8
Genes (100): TNC, CDH13, TIMP3, SERPINH1, COL17A1, RABAC1, PDPN, APP, IL32, CAVIN3, SLC39A14, ITGA6, NAGK, LAMB3, SEMA3C, ECM1, MT2A, P4HA2, SLC31A2, BMP1, FRMD6, SLC38A5, TNFRSF12A, NMRK1, P3H2, MMP10, TAGLN, FHL2, FSTL1, LTBP1, COPB2, CAV1, OCIAD2, HTRA1, PLOD2, TPM1, F3, COL5A2, TNFRSF6B, PTK7, FKBP9, GJA1, CALU, THBS1, MFAP2, HERPUD1, CXCL14, TPST1, TPM4, PLOD3, SERPINE2, MAGED2, DKK3, IGFBP7, FSTL3, GSDME, COL4A2, ITGB6, VIM, LAMC2, ITGB1, DHRS7, MMP1, PSMD2, PTHLH, CD99, IGFBP3, ARPC1B, ACKR3, COL1A1, DSG2, ACTN1, EXT2, MPZL1, EMP3, STON2, PRSS23, CD63, TAX1BP3, INHBA, SLC7A8, PLAU, ANXA8L1, ESYT1, TGFBI, ANXA5, PSAP, C1S, SERINC1, TMED9, SERPINE1, SEC13, ITGA5, LAMA3, MAGED1, MMP2, LGALS1, PDLIM7, MYH9, GALNT2

Column: ADVS-9999-e76131-s002.xlsx-TableS1-Unnamed_9; ADVS-13-e76131-s001.xlsx-TableS1-Unnamed_9
Genes (49): IL1RN, SLC28A3, CHI3L1, CYP4F3, SOX9, ALDH1A1, S100A9, RAPH1, ENO2, IGFBP3, ABCA4, FBXO32, NET1, NOD2, ID2, CD36, AQP3, SERPINA9, GABARAPL1, SORT1, CFLAR, PTGES, OCLN, POSTN, MUCL1, CST6, CYP3A5, ACP3, ACSBG1, KLK6, EGR2, KRT7, SPARC, EPB41L1, ERBB3, SEC14L2, COL1A1, S100A8, NOTCH2NLA, FUT3, COL1A2, TACSTD2, CLDN1, KLK7, DUSP16, TNFSF10, MYEOV, ELN, NR1D1

Column: ADVS-9999-e76131-s002.xlsx-TableS1-Unnamed_10; ADVS-13-e76131-s001.xlsx-TableS1-Unnamed_10
Genes (77): CYP4F3, HSD17B2, CLDN1, SPARC, POSTN, ID2, ENO2, BHLHE40, SLC28A3, LAMA4, ALDH1A1, ABCA1, CYP3A5, MYEOV, ABCA4, TMPRSS4, SLC10A1, DUSP16, SLC15A1, TINAGL1, KRT23, ACER2, CRYAB, CFLAR, PTGES, S100A7, IRF5, CST6, COL6A3, NOTCH2NLA, ELN, FUT3, CD36, EGR2, NR1D1, AQP3, CAPN3, SASH1, NOD2, NET1, COL1A1, ACSBG1, MUCL1, TACSTD2, CHI3L1, SORT1, S100A8, TNFSF10, SEC14L2, CARD14, SERPINA9, SERPIND1, KLK7, IL1RN, IGFBP3, ADAM12, AFDN, EPB41L1, ERBB3, PNLIPRP3, PADI1, KLK5, SLC39A2, FBXO32, KLK6, RAPH1, OCLN, COL1A2, ACP3, SACK1A, SOX9, S100A9, PCSK5, PIK3R3, GABARAPL1, ADGRL2, KRT7

Column: ADVS-9999-e76131-s002.xlsx-TableS1-Unnamed_11; ADVS-13-e76131-s001.xlsx-TableS1-Unnamed_11
Genes (15): MCM6, AURKA, CCNE1, E2F1, CETN3, CCNB1, CCND1, CDK2, AURKB, MYBL2, MCM2, PLK1, BUB1, ESCO2, MKI67
